Paper: PMC13634177
Gene lists read by software from the paper's tables and supplementary files (Rummagene). Names were converted to human gene symbols, whatever the organism studied; row order is not kept.

Column: MCO2-7-e70988-s001.docx-0-Antibody_Ab
Genes (9): CD163 CD4 CD68 CD86 CD8A CR2 FCER2 FOXP3 NCAM1

Column: MCO2-7-e70988-s001.docx-1-Abbreviation
Genes (82): ADA ADGRG1 ANGPT1 ANGPT2 ARG1 CA9 CCL13 CCL17 CCL19 CCL2 CCL20 CCL23 CCL3 CCL4 CCL7 CCL8 CD244 CD27 CD274 CD28 CD4 CD40 CD40LG CD5 CD70 CD83 CD8A CRTAM CSF1 CX3CL1 CXCL1 CXCL10 CXCL11 CXCL12 CXCL13 CXCL5 CXCL8 CXCL9 DCN EGF FASLG FGF2 GZMA GZMB GZMH HGF HMOX1 ICOSLG IFNG IL10 IL12RB1 IL13 IL15 IL18 IL2 IL33 IL4 IL5 IL6 IL7 KIR3DL1 KLRD1 LAG3 LAMP3 MMP12 MMP7 NCR1 NOS3 PDCD1 PDCD1LG2 PGF PTN TEK TNF TNFRSF12A TNFRSF21 TNFRSF4 TNFRSF9 TNFSF10 TNFSF12 TNFSF14 VEGFA
